Gene lists read by software from the paper's tables and supplementary files (Rummagene). Names were converted to human gene symbols, whatever the organism studied; row order is not kept.

Genes (102): GAL3ST4, PMF1, SOWAHC, ZNF3, CUX1, ACHE, SERPINE1, SEPTIN10, RNF115, LUC7L, IFT22, ANTXRL, ZDHHC8, SLC12A9, SRRT, TUBGCP5, TRIP6, GDF10, EDAR, RGS11, MYL10, SMURF1, DGCR8, FAM185A, TXNRD2, SLC25A1, TANGO2, SLC26A5, ZAN, KPNA7, CCDC188, MALL, ANKRD35, CYFIP1, MAPK8, ARHGAP22, CDC45, CCDC138, ACOXL, CYP3A7, GPC2, RANBP2, TRMT2A, TMEM225B, RELN, C22orf39, ATP5MF-PTCD1, NPHP1, FMO5, ARVCF, ZKSCAN1, DGCR2, NAT16, LRWD1, CHD1L, MCM7, PRKAB2, HIRA, COMT, CYP3A7-CYP3A51P, ARPC1A, CLTCL1, FAM234A, ACTL6B, AP4M1, MUC17, TFR2, MUC12, POLR2J, NIPA1, CTNNA2, RBP3, HBZ, ARPC1B, OR2AE1, PTPRQ, SH3RF3, LAMTOR4, CSMD1, BCL2L11, GIGYF1, COL26A1, UFD1, TRAPPC14, GNB1L, MTLN, ORC5, TBX1, TMEM130, FBXL13, EPHB4, ZNF488, RANBP1, ZSCAN25, CPSF4, PIGQ, TAF6, NIPA2, TRRAP, PMF1-BGLAP, VAV3, PTCD1
Column: mmc3.xlsx-Supplement_Table_S2-Unnamed_14

Paper: PMC11602594
